Source: Rummagene, which extracts columns of genes from supplementary tables. Genes are given as human symbols even where the study used another organism, and not in the table's order.

Genes (18): ACTC1 DES FHL1 FHOD3 GLA LAMP2 MYBPC3 MYH7 MYL2 MYL3 PRKAG2 PTPN11 TNNC1 TNNI3 TNNT2 TPM1 TRIM63 TTR
Column: openhrt-11-2-s005.pdf-0-Nomenclature

Paper: PMC11590831
